Paper: PMC9364550
Source: Rummagene, which extracts columns of genes from supplementary tables. Genes are given as human symbols even where the study used another organism, and not in the table's order.

Column: 13073_2022_1094_MOESM2_ESM.docx-1-Gene
Caption: From the ICD-**1**  Additional file 2: Figure S1: Rare disease mapping and frequency of rare disease categories. Figure S2: Hexagon/scatter plot showing the mean age at recruitment and proportion of males for the diseases in each category. Figure S3: Sex of individuals with different groups of rare disease, grouped by age. Figure S4: Box/scatter plot of comorbidities for rare diseases, grouped by age. Figure S5: Heatmap showing the enrichment of comorbidities for individuals with specific groups of rare diseases compared to the full set of individuals with any rare disease. The colors represent odds ratios (OR) from Fisher exact tests, while asterisks indicate enrichments with significant p-values (after Bonferroni correction). Figure S6: Heatmap comparing the enrichment of comorbidities for individuals with specific groups of rare diseases with those from a previous study on comorbidities for individuals with common diseases1. The colors represent differences in odds ratios (OR) from Fisher exact tests. Figure S7: Heatmap showing the enrichment of complex disease comorbidities for individuals with 15 specific rare diseases included in the list of Mendelian diseases from a previous paper2. The colors represent log10 odds ratios (OR) from Fisher exact tests, while asterisks indicate enrichments with significant p-values (after Bonferroni correction). Figure S8: Histogram showing the number of ICD-10 codes mapping to different numbers of ORPHA codes in the original Orphanet mapping (in grey) as well as the number of these codes for which we were able to identify a single ORPHA code, such that individuals with the ICD-10 code should be expected to have the rare disease indicated by the ORPHA code. Some ICD-10 codes originally mapped to a large number of ORPHA codes, but across each of the bins, we were able to identify an appropriate single ORPHA code for a large proportion of ICD-10 codes, through our consensus mapping approach. Table S3: Comparing prevalence of in the UK Biobank and Optum. Table S6: Significant gene-level associations (Bonferroni adjustment). Table S9: Significant associations with loss of function variants (Bonferroni adjustment). Table S10: Shared variants between significantly comorbid rare diseases. Supplementary Note: Improvement in mapping through our consensus approach
Genes (7): CCDC88A JAK2 TRIOBP FCGBP TTN KCNK16 CDH24

Column: 13073_2022_1094_MOESM2_ESM.docx-2-Gene
Genes (9): HBB GTF2F1 RESP18 SP7 CALR HHLA2 OR1L8 DUOX1 COL15A1

Column: 13073_2022_1094_MOESM1_ESM.xlsx-S7_Signif_Genes_FDR_0_05-Unnamed_2
Caption: individuals in the UKB, was downloaded on 24 August 2020, with diagnoses annotated by ICD-**1**  Additional file 1: Table S1: ICD-10 code to Orpha code consensus mapping. Table S2: Sample sizes and demographics obtained for rare disorders. Table S4: Significantly comorbid rare disease pairs (Bonferroni adjustment). Table S5: Complex diseases significantly comorbid with rare diseases (Bonferroni adjustment). Table S7: Significant gene-level associations (FDR<=0.05). Table S8: Significant variant-level associations (FDR<=0.05)
Genes (978): MUC5B TMEM45A MYBPC2 RGS3 SLC7A4 CDH13 NECAB1 SNX17 FLG2 OTOG GOLGA6L2 MMEL1 LOXL3 TRPV3 HSPG2 FBN3 SACS UGT2B17 CSF2RB CCR5 RALGDS DBF4 N4BP2L2 B4GALNT3 CTAGE15 GRK7 SPEN CARMIL1 CEP131 MYT1 PCLO TRIOBP KRT78 ITPRIPL1 SEC31B RRP12 CWH43 FAM20C MGA DSCAML1 ORAI1 CSPP1 RSPH10B2 TDRKH PAK6 RCL1 PIEZO1 LRRCC1 PRR12 LMOD3 WASHC2C OXER1 ARVCF PLIN4 ANKRD33 GPT PLA2G3 ECI1 NBAS LMNTD2 MED16 IFI35 FSIP2 ABCG2 DNAH9 SDE2 COL5A3 AKAP11 PAQR6 HCN1 FOXO1 CDK11A ALK DDX42 FAM110A KRTAP4-5 CSF3R MPDZ PIGQ KRTAP4-3 ASIC3 FLACC1 LAMC2 SLC2A7 ASPM C9 DGKZ C6orf132 FHIP1B KIAA1549 PARM1 NCOA6 RPS6KL1 RGPD3 HADH ACAN PAPLN CCZ1B ZNF764 KRABD3 KANK2 TET1 TTC31 FANCF LAMA5 SIVA1 PXN PABPN1L MDC1 DST DNAAF1 ACTBL2 ZNF708 WDR90 FAM186B CCDC9 OR13C5 EDC4 AKR1C1 TNFRSF10D GPRC5C SLC7A11 AGBL1 POM121 GMNC FER1L6 GCFC2 WRN GOLGA8K METTL17 NLRC5 MAML1 ARID1B PLA2G4D IGSF10 PSG9 TSLIG3B ABCG5 HEATR5A TPR CDH23 CSMD2 NECTIN1 NLRP3 GPR179 PLEKHH2 COL16A1 SPATA31E1 GOLGA8N USP42 PCDH15 SYNE1 CRYBG1 C8A NBPF26 RICTOR TPSAB1 XPC IGSF22 RP1L1 BRD10 WFIKKN1 KRTAP5-5 TNC IL17RC GANAB VCAN ZFHX3 STRIP2 SDK2 PDE3A TNFRSF18 TAS2R8 CELSR1 VPS13D CHKA ZC3H3 ATXN1 LAMA1 GAK SPAG8 G6PC2 IFNA10 SI HRCT1 IL17REL VPS13B PLA2G4F DNAH7 GNLY SDHD ANKRD36B PLEKHN1 SLC16A7 MAP3K4 RRBP1 COL26A1 ZFYVE19 TANGO6 MICAL3 TBL3 PCDHB3 SORCS2 CLCN1 RYR1 JAK2 TGFBI LRRC14B LRP1B PPIAL4C LRTOMT PRKCSH DNAH5 ZNF99 CBY3 FMN1 SPTBN2 EEF1D MCF2L2 ZNF74 ZSCAN26 DDX20 AHNAK2 CUBN KIR3DL1 PGCKA1 DNAH10 P3H3 HLA-DQA2 ARAP2 GRAMD1A DOCK5 NFATC1 RGPD4 RNF135 ADAM18 RP1 MICAL2 NCOR1 FOXB2 DXO SALL2 ZBP1 DNAH2 DEFA4 OR8U1 CDH24 USP19 HMCN2 VEZT COL13A1 MTMR10 PRR22 HELZ2 TLR6 C4orf50 KIF6 POM121C MCM9 NACAD ETAA1 TAS1R3 ZNF469 KIFC1 PTPN7 PRX PLEKHA1 MYO5A UGT1A7 PRAMEF10 CSPG4 ZNF599 ZNF354A PASK MEF2D ARHGEF4 GMNN PER3 OSBPL3 MAZ BCO2 MYO1F ZNF562 TXNDC2 ARHGEF5 SEMA6A PRR16 CACNA2D2 MAP4 ATAD3B FAT1 LPA CYP7A1 KRTAP4-6 PRAMEF15 CD109 TTLL4 TOGARAM2 KIR2DL3 NRIP1 TSSK2 RPL3L PCDHB6 PIDD1 CPAMD8 DROSHA TASOR2 TSR1 GLIS1 TEX52 NKX3-2 BRDT DOCK4 MFRP SLC10A5 MOB3A TAF15 NINL EXOC3L1 TG NBEAL2 HSP90AA1 SPATS2 NEXN PBXIP1 TMC7 CEP295 ADAMTS7 REG1B HSF5 ARHGAP39 C2 EP400 DNAH14 CELSR3 RIMBP2 MYOM3 SCN10A CCDC39 PYGM SEC24C ATG2A HRNR RGS12 AMOTL2 RPUSD4 UBR1 RPRD2 ZNF717 TERT ATAD2 FCSK SPATA25 FRAS1 PDCD1LG2 C4orf54 TRPM4 DMBT1 MARCHF10 WBP11 NLGN2 HECW1 PPP6R2 SLC26A1 NID2 PTPRB C10orf67 HLA-A CCPG1 WDR62 TRIP11 LAMB4 RNF213 ZYX ZAN ATAD3C MAGI1 PCDHA12 LILRA6 MYL5 COL17A1 TMEM184A PPAN-P2RY11 HOXA13 MEFV PARPBP HID1 MAN2B2 PTPN22 COL3A1 TGM4 KIF25 PLXNA2 CC2D2B NOSTRIN CRYBG3 NPHP3 OBI1 AUNIP HLA-DQB2 TPO KANSL1L PABPC1L DOLK RNF103 MYO1H LXN EGFLAM DUOX2 SMYD4 PKD1L1 OR10G4 TCHH DBH COL18A1 TNFRSF13B TPRN BDP1 POTEG FLG GBP5 PLEKHA4 NOTCH2 MUC20 PROB1 SYNJ2 CATSPER3 NOD2 KDM1B NEB RELN TTC14 PIWIL4 SLC44A1 XIRP1 MAML3 VPS8 ADAM19 GPAT3 PRDM2 BMP2K ZFPM2 AKAP13 COL14A1 CACNB4 GPR62 ZNF90 TMEM255B GOLGA8A DOCK1 MINAR1 LHCGR ABI3BP ZCWPW1 MMP28 CFAP57 NUBPL CEP250 ENTREP3 SLC36A2 MAST4 CAND2 ETV3L DUOX1 ZFPM1 TEX15 MYO7A OR51A4 OBSCN CSNK2A3 FGG APOB INO80D SYCE3 PLEC NMUR1 ZNF33B OR6K2 USPL1 FASN AGRN AIPL1 MUC12 ABCA6 OR52E8 SLC5A4 CCDC88C TFAP2E SIGLEC12 HOXC12 THAP12 AHCTF1 PER1 SIDT2 TSC2 MMP19 PRR3 ATXN2 PLOD2 IL36R SPATA31A3 NEURL4 UBR4 ZNF518A TTLL10 ZNF574 IQSEC3 GOLGA6L10 ALDH1L2 ATP5F1B KRTAP4-4 E2F3 SCRN2 MYO19 HKDC1 CFAP100 NOL6 ZNF135 PCDHB10 GOLGA6L4 POTEJ LTBP1 DCAF4 ZNF226 FAT4 CCP110 ANKLE1 MIPEP VPS52 COG7 NPHS1 KAT6B KIF26A CX3CR1 EXD3 CACNA1S LRP1 LBP FREM2 ZNF236 KCNK16 CYP4F12 CRAMP1 INSYN1 VPS54 ATP10B CACNA1I ACSF3 AHI1 MELTF ANKS6 FAT3 ANKRD36 RAB6C CACNA1A ANKZF1 NUP153 CALCA ZNF729 MYH15 MINDY4 PLEKHH1 SMC1B RABL6 TRAK1 ANKRD36C CBARP NFE2L3 POLG ITPR2 HSD17B3 CMYA5 AREL1 GRID2IP KIAA0825 ZNF544 MAP3K19 LGMN KRTAP5-4 SCGB2B2 HMCN1 RFTN2 SH3TC2 SVEP1 RPF1 PCSK5 FBXO38 NGEF OR2M3 GBGT1 PTPRQ PCDHB9 MAP9 MDN1 PCDHGB1 ADGRV1 FHOD3 LILRB3 LRGUK FRMPD2 MLH3 KCNMB1 ZNF502 CFAP74 WNK4 DNASE1 FBXW4 ACSBG2 KIF18B IQCN NPAT ARFGEF2 PRAMEF6 MYRIP USP24 PCDHGA9 MYBBP1A SAXO6 ADCY10 RPAP1 DPP6 TXLNB CCDC7 PLB1 IL20RA ZIC5 TKT UPK1A PLD1 DNAH6 MCPH1 XKR5 SCARB2 MYO1B SYNE2 NLRP6 CERCAM SALL1 CEP72 SON MAN2B1 MADCAM1 MYBPC3 THSD4 EFCAB5 TCIRG1 S1PR3 ZC3H4 THNSL1 UTRN NLRP8 MUC6 TANC1 TPSB2 DNHD1 APOBR GSE1 PCDHA1 FBN2 SHC1 C18orf63 TAS1R2 SH3BP2 CPZ ZDHHC5 BLVRB NFKB2 ZNF267 CYP1A2 TBC1D3B PLEKHG3 TNRC18 VPS13C PCDHGA6 EXO1 STOX1 NOTCH1 HERC1 RHD STEAP3 GPR157 ADGRA3 BPTF WDR81 OR11H4 PKHD1 SYNM PTPN13 SLIRP SCML4 HEATR1 C1QTNF1 SLC2A4 MYH11 PDE6A HIVEP1 IGSF9B HYDIN VAX2 OR11H12 ZNF799 HS3ST6 STARD9 TLR5 KIF15 MACF1 MUC4 SUPT7L LLGL2 AKAP7 OR5B2 MISP PMFBP1 PLCD3 NUMA1 SYDE2 ADAMTS17 FMNL2 TSC22D1 ZNF609 SEZ6L2 PRRC2A NPIPB15 ANKRD30B LRG1 KIAA2013 CCDC81 PHLPP1 MUC3A CUX1 CADPS2 KRTAP10-7 WDR36 CCN1 HRH1 SRCAP CAPN10 FRMD1 GEMIN4 POU2AF3 ATP8B3 PCDHGA4 NRXN1 IZUMO2 ARRDC1 BRAT1 HELQ SH3TC1 CRTAC1 MFSD12 ADGRG7 CCDC88A PPRC1 TET3 MUCL3 GOLGA3 DLG5 PKD1 SERPINI1 EPPK1 ADCYAP1R1 ATP6V0A2 PCDHGA7 PABPC1 LRFN3 KCNAB2 COL6A5 EVC ASCL1 PRAMEF2 ARHGAP10 FRY SHD PRB1 TPTE TTN TMPRSS2 DTX2 FCGBP GOLGA8H SENP5 EVX1 ARHGAP31 C8orf58 TLN2 PCNT TELO2 ACAP3 SKA3 SEC16B LACTBL1 MUC22 PCDHAC2 PIK3AP1 CLIP1 ASXL1 NOTCH3 ARHGEF10L OVCH1 POLE CFAP43 VPS18 MOGS KIF19 DNAH1 DSG1 UTF1 CEP290 FAM86B2 LBX1 GARIN5B GOLGA6L6 CEL COL9A3 ACACB MUC16 CCDC121 NUDT19 BTN2A2 FOXM1 PKHD1L1 MCCC2 MYH1 KRT74 CDCA2 ADPRHL1 MAGI2 NPIPB3 LAMA2 TRIM38 BPIFC KIF14 GBP6 CEP135 REXO1 RSKR SLC16A14 KARS1 NAV3 DHX35 RASSF4 IL4R HAGH SCLY HIVEP3 NCOA3 NPIPA5 MUC17 EPS8 TAS1R1 TGM5 SPATA31A1 RYR3 RTL1 KMT2D SCN5A MYH7B MGAM KDM3A USP54 ESPNL DBF4B HLA-DRB1 LRCH1 ZNF528 POTEF APC2 CCDC180 RAPH1 LARS1 TMC8 ARHGEF17 ZNF587 CIMAP2 POLR1A TMOD4 MSS51 HLA-DRB5 ASCC1 SEPTIN10 CPPED1 RETREG1 PDE4DIP NCAPG2 LYST LIMCH1 NLRP1 TMEM67 MSH3 ZNF212 TPP1 LTK COL6A3 CHGA PCDHB15 KIF17 OR6B1 MAP2 PRR5-ARHGAP8 AUTS2 KRT7 CTR9 PARD3B ITLN2 NLRP5 CLEC4M RHNO1 RBM6 TUBB1 SRP68 RECQL4 NCLN HCK AKAP9 ANK3 TACC2 BSN GPR158 AFDN IGFBP2 ZSWIM6 CLEC4G OR4A47 CDHR1 NHSL3 CNTN5 NUP107 JMJD8 SORBS1 DICER1 PRDM10 TUBGCP5 OR2L2 PUS1 CFHR3 SYTL2 MYH9 PRRC2C MKI67 CCDC141 SLX4 RTEL1 IPPK ACOT1 MYO3B ANXA11 CLTCL1 DDX51 TTC8 OR9I1 HECW2 ZNF804A DNAJC17 ZSCAN31 DPP7 C7orf33 ZNF816 NEK8 CDHR3 NPC1L1 ITGB4 LILRA2 MTUS1 ERCC4 MAP1A GOLGA8M NUP210 HLA-C SDSL LRP2 HCRTR2 PDE11A MUC13 ANKRD26 TMF1 OR2T10 ANKRD34B TULP3
